Paper: PMC10199008 (part 2 of 2)
Source: Rummagene, which extracts columns of genes from supplementary tables. Genes are given as human symbols even where the study used another organism, and not in the table's order.

Column: 41467_2023_38588_MOESM6_ESM.csv--Supplementary_Table_3_KC_signatures
Caption: However, the measured TEWL level indicated greater epidermal permeability in non-reactive patients (p = 0.0**3**)  Supplementary Data 3
Genes (6): OCLN, CLDN4, CGN, TJP1, CRB3, CLDN1

Column: 41467_2023_38588_MOESM6_ESM.csv--Unnamed_1
Caption: However, the measured TEWL level indicated greater epidermal permeability in non-reactive patients (p = 0.0**3**)  Supplementary Data 3
Genes (11): CLIP1, SPINK5, CTSD, CST6, KLK5, KLK7, NIPAL4, SLPI, SERPINB2, TGM1, A2ML1

Column: 41467_2023_38588_MOESM6_ESM.csv--Unnamed_2
Caption: However, the measured TEWL level indicated greater epidermal permeability in non-reactive patients (p = 0.0**3**)  Supplementary Data 3
Genes (5): KRT1, KRT5, KPRP, KRT14, KRT10

Column: 41467_2023_38588_MOESM6_ESM.csv--Unnamed_3
Caption: However, the measured TEWL level indicated greater epidermal permeability in non-reactive patients (p = 0.0**3**)  Supplementary Data 3
Genes (12): SPRR2B, LCE3A, FLG, SPRR1B, SPRR1A, CNFN, FLG2, SPRR2A, SPRR2E, TGM3, IVL, LCE1C

Column: 41467_2023_38588_MOESM6_ESM.csv--Unnamed_4
Caption: However, the measured TEWL level indicated greater epidermal permeability in non-reactive patients (p = 0.0**3**)  Supplementary Data 3
Genes (14): SMPD1, SULT2B1, ALOXE3, FASN, FDFT1, SPTLC2, SLC27A4, ABCA12, FDPS, FA2H, HMGCR, ALOX12B, PPARD, FAR2

Column: 41467_2023_38588_MOESM6_ESM.csv--Unnamed_5
Caption: However, the measured TEWL level indicated greater epidermal permeability in non-reactive patients (p = 0.0**3**)  Supplementary Data 3
Genes (14): PKP3, CASP14, PKP1, DSC1, DSG3, PNN, DSC2, EVPL, DSG2, DSC3, PPL, FLG, DSG1, PERP

Column: 41467_2023_38588_MOESM6_ESM.csv--Unnamed_6
Caption: However, the measured TEWL level indicated greater epidermal permeability in non-reactive patients (p = 0.0**3**)  Supplementary Data 3
Genes (12): SERPINB4, IL18, IL36RN, S100A8, KRT6A, IL36G, KRT17, KRT6B, KRT16, IFI27, S100A9, SPRR2D
